Paper: PMC11940500
Gene lists read by software from the paper's tables and supplementary files (Rummagene). Names were converted to human gene symbols, whatever the organism studied; row order is not kept.

Column: biomolecules-15-00333.nxml-Table_1-Name
Genes (15): CASP1, CASP8, CCL7, IL18, IRF1, MAPK13, MAPK3, MAPK8, NLRC4, NLRP6, PANX1, PTGS2, PYCARD, TNF, TNFSF4

Column: biomolecules-15-00333.nxml-Table_2-Gene_Name
Genes (5): CASP1, MAPK13, NLRC4, NLRP6, PYCARD

Column: biomolecules-15-00333.nxml-Table_3-Gene_Name
Genes (18): BIRC2, CARD6, CD40LG, CIITA, CTSB, CXCL3, IFNB1, IL12A, IL12B, IRF4, MAPK13, MAPK3, MEFV, NFKBIB, P2RX7, PTGS2, TNFSF11, TNFSF14
